Paper: PMC11649090
Source: Rummagene, which extracts columns of genes from supplementary tables. Genes are given as human symbols even where the study used another organism, and not in the table's order.

Column: pone.0315250.s009.pdf-0-Unnamed_0
Genes (8): MDH2 ME1 APEX1 PTPRG HIBCH HSP90AA1 DLD GABARAPL1
